Source: Rummagene, which extracts columns of genes from supplementary tables. Genes are given as human symbols even where the study used another organism, and not in the table's order.

Genes (6): CD14, CD19, CD33, FUT4, NCAM1, PTPRC
Column: mmc5.docx-0-Antigen
Caption: Supplementary Tables S1-S17

Paper: PMC9808469
